Paper: PMC4889660
Source: Rummagene, which extracts columns of genes from supplementary tables. Genes are given as human symbols even where the study used another organism, and not in the table's order.

Column: supp_g3.116.027656_TableS1.xlsx-1536-SNP_Chip_Set-Unnamed_6
Caption: Supplemental Material
Genes (4): ID1, ID2, ID3, ID4
